Paper: PMC10213902
Gene lists read by software from the paper's tables and supplementary files (Rummagene). Names were converted to human gene symbols, whatever the organism studied; row order is not kept.

Column: Table_1.XLSX-Supp_Table-4-Unnamed_0
Caption: Click here for additional data file
Genes (803): REN, C1QTNF9B, ETFBKMT, XIRP2, SERPINB10, ZFP28, ADAM22, SMOC1, GIPC2, KCNK10, CYP11B2, YIPF1, TWSG1, PMCH, PCDHB2, SCN11A, IL3RA, ADGRA1, CRTC3, PLSCR2, USHBP1, LDHAL6B, SCD, FAM13A, SPTLC3, TTL, DEPDC4, OR10A5, ZKSCAN5, TSPEAR, RHO, ASB7, AFMID, ANKRD53, CAPN8, STON2, SLC35B4, QTRT1, MACC1, KLHL41, CAMSAP3, PEX11B, RDH8, PTH1R, ZMYM2, BPIFB4, STRIP2, ZNF226, TECTB, LARP1, DMRT2, CD40, MYO16, PCDHGC5, ADAMTS12, TBCCD1, CNTN1, GIGYF2, TMEM245, ANGPT2, HIF3A, HNF1B, DNAH5, C2orf80, SLC7A14, LUZP4, FRMD7, SCN9A, GALNT13, LRATD1, KLHL14, TGM7, HNRNPUL1, KCNQ1, HECTD2, NUDT12, RALGPS1, MARK1, RHOJ, ANKRD31, ATF7IP2, ELMOD1, NUDT13, DIPK1C, TMEM169, EPB41L4A, MAML3, PRAME, ZNF518B, PTPRG, FUBP3, PKD1L1, PGBD1, PRUNE1, TMPRSS11D, AK8, AMER3, LZIC, TF, IL11, SIX3, AP4S1, PRSS58, AFF1, KRTAP17-1, BCOR, ARSL, RAB3B, ADAMTS18, MACROH2A2, WFDC11, GNAT1, DRC9, TAS2R9, MUC2, AKAP5, HRH3, E2F7, MTUS2, HTR1D, NLRP4, ESR1, PKD1L2, RBMS3, MECOM, CLVS1, TMTC3, LHFPL6, HHIP, COL25A1, PGK2, MTHFD1L, DEFB119, SCAND3, TAS2R5, CATSPERD, TREX2, PHF8, DDX6, LDAF1, DNAAF1, LRRC28, IFT81, SEMA6A, PON1, PCDH7, MROH9, SEMA3D, GPR4, TDRP, COBLL1, LGALS16, OR5P3, PTPN3, SPTBN4, C1QTNF3, OR51Q1, PXK, IFNA5, HS3ST4, LSS, OPCML, NDRG4, WNK2, CCN4, CYB5D2, RBM20, ZNF829, FGF12, HIP1, DSC3, RHBDL2, CPT1A, GLRB, ADAMTS8, PIGR, PPP2R5A, ODAM, ECE2, TBC1D26, MRPL17, VSTM2A, PI4KB, VEGFD, UBE3D, C3orf70, MEA1, CD109, KCNE5, TESK1, SLC39A14, STAT6, SPRR1A, SMTNL2, CCR3, PLCZ1, SPACA7, CGA, SGPP2, STAU2, WDR1, SERPINB13, NOX4, SP140L, KRTAP4-7, KCNJ9, MYL11, KCTD15, CCDC177, LRRC4C, CAB39L, DPYSL5, COL27A1, SYN2, LRTM3, BTC, FOXN1, SHISAL1, GOSR2, COX7B2, RNASE7, SCNN1G, PRTG, ZIC4, MRPL10, FLOT1, SORBS2, DCST1, CNIH1, PRX, ACOT11, TMT1B, C8orf34, CC2D1A, SLC7A4, DZIP1, PPHLN1, SGCG, CNTN4, BMS1, LRRTM3, ZDHHC21, CCL1, GFRA1, ATG10, LCN1, AKAP4, SLC10A7, BMPR1A, TRNAU1AP, RPL10A, SLC7A11, CEMIP, EPG5, TMEM266, MMP3, CDK11B, KCTD7, ADRB3, PSG8, LRRC27, IL20RA, POLR2C, DOCK1, ADRA1B, DLG3, CFI, F2RL2, LYLDT1, CDH22, CLCA2, MYOM1, ARV1, RPS2, ACE, PRLR, CSRP3, SLC4A11, ZFP30, CBY3, MAP4K2, TLE6, B3GALNT1, FAM3A, MRPS11, RWDD2B, PCDHGB4, MBL2, CSMD2, PIANP, SLC8A2, RHBDL3, CLBA1, OR4A15, CYP2C8, DYNAP, TANC1, TRPV5, AMBP, IST1, NEURL3, HAND1, CNN2, ARFRP1, FAM171B, BAAT, PHLDB2, NUFIP1, TCF12, COX6A1, AXDND1, ATP12A, GAS2L3, KCNIP2, KCNA7, NXN, SERBP1, RADX, PRRG1, EFNB2, SDK1, CDON, FBP2, HOXB8, OR1F1, YIPF7, MUC7, MAGEA9, PCDHGB2, ATP10A, ZFAND4, SRRM1, RILPL2, TKT, NEMP1, ATRNL1, NKAPL, HECTD1, ARMCX4, PPM1H, KLF13, THPO, USP44, C7, CASZ1, DCLK1, CFAP251, FRAS1, ADH1A, CEP57L1, TEX15, POTEC, ZFYVE27, MAU2, CNKSR1, PGLYRP2, OR6N1, KCNV1, POLR2J, FGGY, DUSP15, SERF2, TEKT4, TMEM116, HEATR4, HERC6, FAM133A, CLDN11, LHX2, KIF3B, ULBP2, DEPP1, FLNC, NHS, GRIK2, PHB1, BTBD19, IGSF23, MYH8, CYP3A4, SRA1, AGR3, TMEM132B, GAD1, ZNF521, KCNC1, MALL, COL11A1, AKIP1, RTN3, ZSCAN4, CTTNBP2, CX3CL1, MAN1A2, PTGFR, CLDN14, SMIM11, POU4F3, MMS22L, PLPPR3, CCDC172, CEP15, DTD2, CADPS, HTRA2, TMPRSS13, MNS1, TNRC6B, DLX4, PTPRZ1, RHD, SFTPA1, RNF8, DVL3, WDR90, BHLHA15, ZNF334, FAM110C, SHOX, CLYBL, DYRK2, ZNF44, GPR83, TP53RK, FGF5, TBR1, GPR19, SLC35D3, GNGT1, ACP2, PDE4DIP, CYYR1, CAPRIN1, ANKS4B, ASPA, GULP1, EBF3, TNNT2, ADD2, PGCKA1, SGTB, DPF3, PTPRN2, HOXA10, TRPM6, PCYT1B, MMACHC, ZNF711, GSC2, FMN2, CLSTN3, UBOX5, DPYS, CCNE2, SIX6, KAT2B, SEMA6D, FXYD2, IGFL2, CPLANE1, AGXT, PCDH1, ASF1B, SLC25A2, FITM1, PDYN, PSG11, PRKCG, ABCB9, MRPL18, OR1L4, ZNRF1, GXYLT2, INPP5A, KITLG, GRAPL, STMN2, SGCZ, PIK3C2G, SOX2, KRT16, CLDN16, COL14A1, CSHL1, ABHD1, RDH10, CXCL13, CHD2, TRMT9B, OR1E1, FRMPD1, SP7, FAM120A, INPP5F, PLS1, MARVELD2, HSF5, STAMBP, LAMC2, DKK2, CEP128, GPR22, CALD1, COL6A1, TENT5D, ELOVL3, ENTPD8, TRIM29, RPS6KL1, RBBP4, PPP2R5C, PRPS2, ABCB11, SOX7, HMBOX1, SH2D6, DNAJC14, QTMAN, GTSF1, CCDC181, DYDC2, CACHD1, ZNF704, ZFP36L2, SHISA2, CNP, ZNF366, PGR, CDC14B, C17orf67, ZC2HC1C, RFLNA, GLRA3, RUFY3, STH, ECM2, PBLD, SLC22A31, NPC1L1, RNF148, C3orf52, PLD3, CRIM1, PLEKHA6, NFIB, SOX1, FGF1, EXD1, NR0B1, NSD2, SERPINB3, SPRED2, DAPK1, DDRGK1, NXPE2, NECTIN3, TGM5, SLCO1B3, ADH1B, TFDP2, GRIA3, HTR1E, JPH2, OR10T2, SMIM10, RASL12, HOXD8, TAAR9, ATP8B1, TNC, CCDC116, GMPPB, AKAP14, HSD17B7, DNAH14, OR2T8, CCDC190, OSMR, TMEM44, SCN7A, MUSK, PLA2G1B, BTNL9, DRC3, ATP8B3, TNRC6A, CPA5, SLCO5A1, ALLC, ASTN1, KCNS2, SYNPO2, MBOAT4, BMP8B, NRBP2, GPRC5A, USP43, SNX31, PRELID3B, C14orf119, TLNRD1, DMRTB1, PLEKHB1, PSD2, B3GALT2, CD9, AUNIP, NUDT6, CCN1, DMD, TJP1, GDPD2, PENK, SULT2B1, RFLNB, RAB40AL, ASPG, OLFM1, KRTAP2-4, CSMD3, CCDC73, TMEM131, FUT5, UGT2B4, JCAD, PPP2R2D, SACK1A, RAB14, LRTOMT, HLA-DOA, KIAA1549L, CLIC6, NAALAD2, MYL10, SKP1, OR1G1, WFS1, GABRA1, PRLHR, RNH1, SPRYD7, MYEOV, FADS3, CDC42SE1, HOXD12, MAGEA1, AHNAK2, ERBB4, UQCR10, MC2R, DDR2, KLC4, FGFR3, FAM181B, MAMDC4, GCGR, SIGLECL1, TRAM1L1, CCN2, RTL9, PCDH11Y, PAGE1, TSPAN19, GH1, HTR3D, AXIN2, ANKRD52, SRGAP2C, GLB1L2, P4HA2, EBI3, PZP, CCBE1, PIH1D2, C2CD4C, SOHLH1, DENND1A, FOXG1, ACTG2, ETV5, ALOX12B, SPATA3, EPB41L3, GABRQ, ABO, HDAC9, FASN, RBX1, CMYA5, ELK1, RGS7BP, GCNT3, TAS2R40, NPHS1, SLN, CMSS1, CES3, UCMA, MEP1B, CACNA2D2, CHGB, FAM53B, PDPN, LRRC31, ZNF419, CT47A11, NXNL2, LAMTOR3, MPDZ, FANCM, HIPK4, TAT, TNFSF8, APOL4, CACNA1B, RADIL, BCAR1, FIGN, EYA4, LOX, FAT4, B2M, OSBPL11, ADAMTS20, GLB1L3, NPR3, PARL, CDH23, PREX2, ELN, SLITRK2, WDR17, CIITA, SCRG1, HTR3B, ARNT, KCNH7, MTPAP, MYBPH, MMP16, TENM4, GPX6, ILRUN, EPSTI1, BET1, DESI2, MUC5AC, DCC, ICA1L, SQSTM1, CPA6, CFTR, CFAP61, CST2, DNAH6, ANKS1B, CYP26B1, SVEP1, TXNL1, TEX11, KCND1, RAG1, ARHGEF6, TMEM223, RFK, STRA8, SCN1A, DNALI1, SYT17, PARVA, PRM2, CFHR2, GLIPR1L1, CNTN3, CCDC149, FHL5, GAB1, AP1S2, SULT1C4, SERP1, CAGE1, KRTAP1-3, TRIM37, LAMA3, TYR, ARHGEF28, SAA1, LIN28B, FUT9, TXNDC15, GLIS3, NUTM1, COL6A6, LRP12, BMP1, PRR15L, PTPN23, GSDMC, GPX8, ING5, MIEF1, LAMA5, PXMP2
